Paper: PMC10079659
Gene lists read by software from the paper's tables and supplementary files (Rummagene). Names were converted to human gene symbols, whatever the organism studied; row order is not kept.

Column: 41598_2023_28996_MOESM1_ESM.docx-0-Genes
Caption: of the DMSO tumor samples. The primers of RNA used are listed in Tables **S1**  Supplementary Information
Genes (5): EXTL2, DGKD, NSD2, SLFN13, GAPDH
